Source: Rummagene, which extracts columns of genes from supplementary tables. Genes are given as human symbols even where the study used another organism, and not in the table's order.

Genes (6): CCL2, CCR2, GAPDH, HMGCS1, HMGCR, SREBF2
Column: br-23-03-02026.nxml-Table_I-Gene_name

Paper: PMC12235716
